Paper: PMC12501139
Gene lists read by software from the paper's tables and supplementary files (Rummagene). Names were converted to human gene symbols, whatever the organism studied; row order is not kept.

Column: nihms-2131591.nxml-Table_1-Gene
Genes (11): TICAM1 IRF7 IRF3 TRAF3 TBK1 UNC93B1 IFIH1 RIGI TYK2 IRF9 IFITM3
